Paper: PMC6367716 (part 18 of 23)
Gene lists read by software from the paper's tables and supplementary files (Rummagene). Names were converted to human gene symbols, whatever the organism studied; row order is not kept.

Column: NIHMS1516330-supplement-8.xlsx-SvP_-_channel-Unnamed_0
Caption: anatomic sites, utilizing differential gene expression analysis (Figure 5; Experimental Procedures; Tables S5 and **S6**)
Genes (1797): AACS, AADACL2, AAK1, AAMP, AASDH, AATF, ABHD17A, ABHD17B, ABHD5, ABL2, ABLIM1, ABRACL, ABT1, ACADVL, ACAP3, ACAT1, ACAT2, ACO2, ACOT13, ACSL1, ACSL3, ACTG1, ACTR1B, ACTR3, ACVR1B, ACYP1, ADAM15, ADGRG1, ADI1, ADISSP, ADM, ADRB2, ADSS2, AFDN, AFG3L2, AFMID, AGPAT2, AHCY, AHNAK, AHNAK2, AJUBA, AK1, AK4, AKAP13, AKAP9, AKIRIN1, AKR1B10, AKR1C2, AKR7A2, ALAD, ALDH1A1, ALDH2, ALDH3A1, ALDH3A2, ALDH3B2, ALDH9A1, ALDOA, ALKBH5, ALKBH7, AMD1, ANAPC7, ANGPTL2, ANGPTL4, ANK3, ANKH, ANKRD12, ANKRD9, ANP32A, ANP32B, ANXA11, ANXA4, ANXA8, ANXA8L1, AOPEP, AP1M2, AP2B1, AP2M1, AP3D1, AP3S1, APCDD1, APEH, APH1A, APLP2, APMAP, APOC1, APOE, APOL6, APPL1, AQP3, ARF1, ARF4, ARF5, ARF6, ARFGAP2, ARFGAP3, ARFRP1, ARHGAP12, ARHGDIA, ARHGEF12, ARHGEF26, ARHGEF35, ARID1A, ARID4A, ARID5B, ARL14EP, ARL2BP, ARL4A, ARL4D, ARL6IP5, ARMC10, ARPC1A, ARPP19, ARRDC3, ARRDC4, ASAH1, ASH1L, ASPH, ASPN, ATAD2B, ATAD3A, ATF4, ATF7IP2, ATG12, ATG4D, ATL2, ATOSB, ATOX1, ATP1A1, ATP1B1, ATP2B1, ATP5F1A, ATP5F1B, ATP5F1E, ATP5ME, ATP5MF, ATP5MG, ATP5MJ, ATP5MK, ATP6AP1, ATP6AP2, ATP6V0B, ATP6V0D1, ATP6V1F, ATP6V1G1, ATP6V1H, ATXN2, ATXN7L3B, B2M, B4GALT1, BAG1, BAG6, BARX2, BAZ1A, BAZ1B, BAZ2A, BBC3, BBLN, BCAP31, BCKDK, BCL11B, BCL3, BCL7B, BCLAF1, BDKRB1, BDP1, BHLHE40, BICD2, BLCAP, BLOC1S4, BLVRA, BMP4, BNIP2, BNIP3L, BNIPL, BOD1, BOLA1, BPHL, BRD2, BRWD1, BST2, BTF3, BTF3L4, BTG1, BTG3, BUD31, C12orf75, C14orf119, C15orf61, C19orf33, C1R, C1S, C1orf122, C1orf21, C5orf46, C8orf33, C8orf82, C9orf85, CAB39, CALCOCO2, CALD1, CALM3, CALML5, CALU, CAMTA1, CANX, CAPN1, CAPNS2, CAPZA2, CAPZB, CARD18, CARD19, CARS1, CASP14, CASP4, CASP8AP2, CAST, CAT, CAV2, CAVIN1, CAVIN3, CBR1, CBX1, CBX3, CBX4, CBX5, CBX6, CCDC107, CCDC12, CCDC124, CCDC167, CCDC174, CCDC186, CCDC3, CCDC47, CCDC80, CCDC85B, CCL20, CCL27, CCN1, CCNB1IP1, CCND1, CCND3, CCNI, CCNL1, CCPG1, CCT3, CCT4, CCT6A, CCT7, CD109, CD14, CD151, CD2, CD36, CD52, CD74, CD9, CDA, CDC26, CDC42, CDC42EP3, CDC6, CDCA4, CDH13, CDIPT, CDK1, CDK2AP2, CDK4, CDK5RAP3, CDKN1A, CDKN2AIP, CDKN2B, CDKN2D, CDT1, CDV3, CEBPA, CEBPB, CEBPG, CELF2, CELSR2, CENPH, CENPK, CENPU, CEP15, CEP55, CEP68, CERS2, CERS4, CERT1, CES2, CETN2, CFAP20, CFAP68, CFAP97, CHCHD10, CHCHD5, CHCHD6, CHD4, CHD8, CHD9, CHEK1, CHID1, CHL1, CHLSN, CHMP1A, CHMP4A, CHMP4C, CHP1, CHP2, CHST12, CIB1, CIDEA, CIMAP1B, CITED2, CKAP2, CKB, CKLF, CKMT1A, CKMT1B, CLCA2, CLDND1, CLEC3A, CLIC3, CLIP1, CLN8, CLTA, CLTB, CLU, CLUH, CMSS1, CMTM6, CNBD2, CNBP, CNFN, CNOT6L, COA1, COA5, COIL, COMMD6, COMMD7, COMT, COPRS, COPS4, COPS9, COPZ1, COPZ2, COQ4, COQ9, CORO1B, COX5B, COX6B1, COX6C, COX7A2, COX7B, COX7C, COXFA4, COXFA4L2, CPNE1, CPNE3, CRABP2, CRBN, CREG1, CSKMT, CSRP2, CST3, CST6, CTDSP2, CTNNBIP1, CTSA, CTSD, CTSF, CTSS, CUTA, CWH43, CXCL14, CXXC1, CYB5R1, CYB5R3, CYBA, CYP1B1, CYP27A1, CYSTM1, CYTH2, DAAM1, DAB2, DALRD3, DAP3, DAPL1, DAPP1, DBP, DCAF10, DCTN2, DCTN3, DCTPP1, DCXR, DDAH2, DDIT4, DDR1, DDRGK1, DDX17, DDX21, DDX42, DDX5, DDX50, DDX60, DEDD2, DEFB1, DEFB4A, DEGS1, DEGS2, DENND2B, DENND2C, DENR, DERA, DERL2, DEXI, DGAT2, DGCR2, DHCR24, DHCR7, DHRS4, DHRS7B, DICER1, DLGAP4, DLX5, DMKN, DNAJB1, DNAJB2, DNAJB4, DNAJC1, DNAJC15, DNAJC4, DNASE1L3, DNPEP, DNTTIP1, DOK4, DONSON, DPH5, DPM1, DPP7, DSC1, DSC2, DSC3, DSG1, DSG3, DSP, DSTN, DTD1, DUOXA1, DUSP1, DUSP2, DUSP23, DVL2, DYNC1H1, DYNC1LI2, DYNLT3, E2F4, EBPL, ECH1, ECHDC3, ECI2, ECM1, ECRG4, EEA1, EEF1A1, EEF1B2, EEF2, EEIG1, EFNA1, EFNA3, EFNA4, EFR3A, EGFR, EGLN1, EGR1, EGR2, EGR3, EHD4, EHF, EHMT2, EI24, EIF2AK2, EIF2S2, EIF3E, EIF3G, EIF3H, EIF3J, EIF3K, EIF3L, EIF4A1, EIF4A2, EIF4B, EIF4EBP2, EIF4G1, EIF4G2, EIF4H, EIF5A, ELF3, ELOB, ELOVL1, ELP2, EMC10, EML2, EML3, EMP2, ENDOD1, ENSA, ENTPD1, EPHA4, EPHB6, EPHX1, EPHX2, EPN2, EPRS1, EPS8L2, EPSTI1, ERF, ERGIC2, ERH, ERLEC1, ERLIN1, ERP29, ERP44, ESCO1, ESRRA, EXOC3, F12, F2R, FABP5, FADD, FAM114A1, FAM120AOS, FAM174A, FAM234A, FAM3A, FAM76A, FARP1, FARP2, FARSA, FASTK, FAT2, FBXL15, FBXO21, FBXO32, FBXW7, FGFBP1, FGFBP2, FILIP1L, FKBP11, FKBP4, FKBP5, FKBP8, FKBPL, FLAD1, FLNB, FN3KRP, FNBP1L, FNBP4, FNIP1, FNTA, FOS, FOSB, FOSL1, FOXN3, FOXO3, FOXP1, FRYL, FSCN1, FTH1, FTL, FUBP1, FUOM, FUS, FXYD3, FXYD5, G3BP1, GABARAPL1, GABPB1, GADD45B, GADD45G, GALNT1, GAMT, GAPDH, GAS2L1, GATA3, GATM, GBP1, GCHFR, GCNT2, GFOD1, GGCT, GGNBP2, GINS2, GIPC1, GJB2, GJB6, GLG1, GLIPR1, GLOD4, GLRX, GLTP, GLUD1, GLUL, GMCL1, GMDS, GMPR2, GMPS, GNA15, GNAS, GNB2, GNPTAB, GOLGA4, GOLIM4, GOPC, GORASP2, GPAA1, GPC1, GPNMB, GPR108, GPR137B, GPR15LG, GPRC5A, GPX1, GPX2, GRN, GRSF1, GRWD1, GSE1, GSTM3, GTF2I, GUK1, GZMA, GZMB, H1-0, H1-2, H2AC25, H2AC6, H2AX, H2BC11, H2BC15, H2BC5, H3-3A, H3-3B, HACD3, HACL2, HADH, HADHB, HCFC1R1, HDAC5, HDDC2, HDHD5, HDLBP, HEBP1, HECTD1, HELLS, HERC2, HERC6, HES4, HEXIM1, HGSNAT, HIBADH, HIC2, HIGD2A, HILPDA, HIPK1, HIPK2, HK1, HLA-A, HLA-B, HLA-C, HLA-DMA, HLA-DMB, HLA-DPA1, HLA-DPB1, HLA-DQA1, HLA-DQA2, HLA-DRA, HLA-DRB1, HLA-DRB5, HLA-E, HLA-F, HMG20B, HMGB1, HMOX2, HNRNPA0, HNRNPA1L2, HNRNPAB, HNRNPDL, HNRNPF, HNRNPM, HOOK1, HOOK2, HOOK3, HOPX, HOXA9, HOXC9, HPS4, HSD17B10, HSD17B8, HSF1, HSP90AA1, HSP90AB1, HSP90B1, HSPA1A, HSPA1B, HSPA2, HSPB1, HSPD1, HTATIP2, HUWE1, ICA1, ICAM3, ID1, ID3, IDH1, IDH2, IDS, IER2, IFI16, IFI27, IFI35, IFI44, IFI44L, IFI6, IFIT1, IFIT3, IFITM1, IFITM2, IFITM3, IFNAR1, IFRD1, IFT22, IFT27, IGFBP4, IGFBP6, IGFBP7, IGFL1, IGFL2, IGSF8, IK, IL11RA, IL20, IL20RB, IL32, IL36G, IMMT, IMP3, IMPA2, IMPDH2, INAVA, ING2, INHBA, INKA1, INO80, INPP1, IQGAP1, IRF2BP2, IRF6, IRF9, IRX3, ISCU, ISG15, ISOC1, ISOC2, ITGB1, ITGB2, ITGB8, ITM2A, IVL, IVNS1ABP, JADE1, JAML, JMJD6, JTB, JUN, JUNB, JUP, KAT6A, KCNK7, KCTD1, KDELR1, KDELR2, KDM5B, KEAP1, KHDRBS1, KIF16B, KLC3, KLF10, KLF4, KLF6, KLHDC8B, KLHL28, KLK1, KLK11, KLK7, KLK8, KMT2C, KMT2E, KPLCE, KPNB1, KREMEN1, KRT1, KRT10, KRT14, KRT15, KRT16, KRT17, KRT18, KRT2, KRT5, KRT6A, KRT6B, KRT6C, KRT77, KRT79, KRT80, KRTCAP2, KTN1, KYNU, LAMA5, LAMB3, LAMP1, LAMP2, LAMTOR1, LAPTM4A, LAPTM5, LARP1, LARP7, LCP1, LEPROT, LFNG, LGALS3, LGALS3BP, LGALS7B, LGMN, LIMS1, LITAF, LMAN2, LMNA, LMO4, LPAR6, LRATD1, LRIG3, LRP10, LRRC42, LRRC47, LSM4, LTBP3, LUZP1, LY6D, LY6E, LY6K, LYPD3, LYPD6B, LYPLA1, LYRM1, LYST, LYZ, LZTS1, M6PR, MAB21L4, MACROD1, MACROH2A1, MACROH2A2, MAD2L1, MAEA, MAF, MAF1, MAFB, MAGED2, MAP1LC3B, MAP2K7, MAP3K11, MAP4K5, MAPRE1, MARCKS, MARCKSL1, MASTL, MAT2A, MBP, MCEE, MCL1, MCM6, MCUR1, MDH1, MDK, MED10, MED31, METAP2, METTL9, MFGE8, MGAT1, MGLL, MGST1, MGST2, MIA, MIB2, MIF, MINDY2, MKI67, MKRN1, MLEC, MLF2, MLLT10, MMP7, MOAP1, MOB2, MOB4, MOSPD3, MPC2, MPG, MPHOSPH10, MPHOSPH8, MPST, MPZL2, MRFAP1, MRPL10, MRPL12, MRPL14, MRPL15, MRPL20, MRPL23, MRPL34, MRPL41, MRPL49, MRPL52, MRPS18B, MRPS21, MRPS22, MRPS26, MRPS30, MRPS34, MRPS5, MRPS6, MSH6, MSL3, MSRB2, MT-ATP6, MT-CO1, MT-CO2, MT-CYB, MT-ND2, MT-ND3, MT-ND4L, MT-ND5, MT-ND6, MT1E, MT1G, MT1M, MT1X, MT2A, MTCH1, MTDH, MTPN, MTRFR, MX1, MXD1, MXI1, MXRA5, MYC, MYCBP2, MYCL, MYH14, MYL12A, MYLK, MYO10, MYO6, NAA35, NAA38, NACA, NAGK, NAP1L1, NAPRT, NARF, NAXE, NBL1, NCBP2AS2, NCOA7, NCOR1, NCOR2, NDE1, NDN, NDRG1, NDRG2, NDUFA1, NDUFA10, NDUFA11, NDUFA13, NDUFA3, NDUFAB1, NDUFAF8, NDUFB1, NDUFB3, NDUFB5, NDUFB9, NDUFS1, NDUFS2, NDUFS5, NDUFS8, NDUFV3, NEBL, NECTIN1, NECTIN2, NEDD9, NELFCD, NFATC3, NFE2L2, NFIB, NFIC, NFIX, NFKBIA, NFKBID, NFKBIZ, NGEF, NHSL3, NIBAN2, NIFK, NINJ1, NIPBL, NISCH, NKAPD1, NME1, NME3, NMI, NMRK1, NMT1, NOA1, NOB1, NOC3L, NOL3, NOM1, NOP16, NOP53, NOP56, NOTCH2, NOTCH3, NQO1, NR1H2, NR4A1, NRP2, NSD1, NSD3, NSFL1C, NSG1, NSMCE4A, NTRK2, NUAK1, NUCKS1, NUDT22, NUMA1, NUPR1, NUTF2, OAS1, OAS3, OAZ1, OGFRL1, OLA1, OLFM2, ORAI1, ORAI3, ORMDL3, OS9, OSBPL2, OSBPL6, OTULIN, OVOL1, OXLD1, OXR1, OXSR1, P4HA1, P4HB, PABPC1, PABPC4, PABPN1, PACSIN2, PAK1, PAK2, PALMD, PALS1, PARL, PARP14, PARP9, PATJ, PBK, PCBP1, PCBP2, PCF11, PCLAF, PCMT1, PCNT, PCYOX1, PDCD2, PDCD4, PDCD6, PDCD7, PDHA1, PDK1, PDLIM1, PDLIM2, PDLIM4, PDPK1, PDZK1IP1, PEBP1, PEF1, PELI1, PERP, PET100, PFDN4, PFKL, PFKM, PFKP, PFN1, PFN2, PGAM1, PGAP2, PGD, PGF, PGK1, PGLS, PGM1, PGP, PGRMC1, PGRMC2, PHF20, PHF6, PHGDH, PHLDA1, PHLDA3, PHLDB2, PHYHIP, PI3, PIGT, PIK3C2G, PIN4, PITHD1, PKNOX1, PKP1, PKP3, PLA2G12A, PLA2G4F, PLAAT4, PLAGL1, PLAU, PLAUR, PLD3, PLEKHA1, PLEKHB2, PLEKHF1, PLEKHJ1, PLK2, PLLP, PLPBP, PLPP2, PLSCR1, PLTP, PLXDC2, PMAIP1, PMEPA1, PMVK, PNMA1, PNRC1, POLDIP2, POLR1C, POLR1D, POLR1G, POLR1H, POLR2I, POLR2K, POLR2L, POMP, POSTN, PPA2, PPARA, PPCS, PPFIA1, PPFIBP1, PPID, PPIE, PPIL3, PPME1, PPP1R10, PPP1R13L, PPP1R15A, PPP1R16A, PPP1R35, PPP2R2A, PPP2R5C, PPP4C, PPTC7, PRADC1, PRDM2, PRKAG1, PRKAR2A, PRPF19, PRR13, PRRC2B, PRRG2, PSAP, PSMA2, PSMA3, PSMA4, PSMB1, PSMB3, PSMB4, PSMB7, PSMB8, PSMB9, PSMD2, PSMD3, PSME1, PSME2, PSMF1, PSMG3, PTDSS1, PTGES2, PTMA, PTMS, PTPA, PTPN11, PTPRA, PTPRC, PTPRE, PTPRF, PTTG1, PUF60, PUM2, PURA, PYDC1, R3HDM2, RAB10, RAB14, RAB25, RAB2A, RAB31, RAB3D, RAB40B, RAB40C, RAB4A, RAB5IF, RAB7B, RABAC1, RAC3, RACK1, RAD23A, RAD23B, RAD50, RALGPS2, RALY, RAMP1, RANBP2, RANGAP1, RAP2B, RARG, RARRES2, RASD1, RASIP1, RASSF10, RASSF7, RBL2, RBM3, RBM33, RBM4, RBM42, RBM8A, RBP1, RDH12, REEP4, REL, RER1, REST, RETREG2, REXO2, RFK, RGS16, RGS2, RHCG, RHEB, RHOB, RHOC, RHOT2, RHOV, RIC8A, RIN1, RING1, RNASET2, RND3, RNF135, RNF139, RNF141, RNF145, RNF149, RNF167, RNF216, RNF5, RNH1, RNMT, RNPEP, RO60, ROBO1, ROCK1, ROMO1, RPA2, RPL10A, RPL11, RPL12, RPL13A, RPL15, RPL17, RPL18A, RPL19, RPL21, RPL22L1, RPL23, RPL23A, RPL26, RPL27A, RPL28, RPL29, RPL30, RPL31, RPL32, RPL34, RPL35, RPL35A, RPL36, RPL36A, RPL37, RPL37A, RPL38, RPL39, RPL4, RPL41, RPL5, RPL6, RPL7, RPL7A, RPL7L1, RPL8, RPL9, RPLP1, RPLP2, RPP25, RPP25L, RPS10, RPS11, RPS12, RPS14, RPS15, RPS15A, RPS16, RPS18, RPS19, RPS19BP1, RPS2, RPS20, RPS21, RPS25, RPS26, RPS27, RPS28, RPS29, RPS3, RPS3A, RPS6, RPS6KB2, RPS7, RPS9, RPSA, RRAGA, RRAGD, RREB1, RRM2, RRP15, RRP7A, RRS1, RSL1D1, RSRP1, RTKN, RTL8C, RTN3, RTN4, RUFY1, RUFY3, RUSC1, RXRA, S100A1, S100A10, S100A11, S100A13, S100A14, S100A2, S100A4, S100A6, S100A7, S100A7A, S100A8, S100A9, S1PR5, SAA1, SAC3D1, SACK1A, SACK1F, SAMD1, SAMHD1, SARAF, SAT1, SAV1, SBDS, SBNO1, SCEL, SDAD1, SDC1, SDC4, SDCBP2, SDF4, SDHA, SDHAF1, SDHD, SEC61G, SELENOH, SELENOM, SELENOP, SELENOT, SELENOW, SEMA4B, SEMA5A, SEPTIN1, SERINC3, SERP1, SERPINB1, SERPINB13, SERPINB2, SERPINB3, SERPINB4, SERPINB5, SERPINF1, SERTAD4, SESN3, SETX, SF1, SF3A3, SF3B3, SFN, SFXN1, SGK1, SH3BGRL3, SH3GLB2, SH3YL1, SIGIRR, SIN3A, SIRAL2, SKA2, SKAP2, SLC10A3, SLC25A1, SLC25A11, SLC25A3, SLC25A36, SLC25A39, SLC25A5, SLC25A6, SLC27A3, SLC29A1, SLC2A4RG, SLC31A2, SLC35A4, SLC35B2, SLC35H1, SLC38A1, SLC39A1, SLC3A2, SLC40A1, SLC44A1, SLC52A2, SLIRP, SLK, SLPI, SLTM, SMAGP, SMARCA4, SMARCC1, SMC5, SMC6, SMDT1, SMG1, SMIM12, SMIM29, SMIM7, SNAI1, SNAPC2, SNRPE, SNRPF, SNRPN, SNU13, SNX12, SNX21, SNX27, SNX3, SOD2, SON, SOSTDC1, SP100, SPAG7, SPAG9, SPARC, SPARCL1, SPATS2L, SPECC1, SPIN1, SPINT1, SPINT2, SPPL3, SPRR2A, SPRR2D, SPRR2E, SPRY1, SPSB3, SPTBN1, SPTLC2, SPTSSA, SQLE, SQSTM1, SRD5A1, SREBF1, SRGN, SRP14, SRP68, SRP72, SRPRB, SRRM1, SRSF2, SRSF3, SRSF4, SRSF5, SRSF7, SRSF8, SSBP2, SSR4, SSU72, ST6GALNAC2, STAT1, STAT6, STK17A, STUB1, STX4, STX5, STXBP2, SUCLG1, SUDS3, SUMF2, SUMO1, SUN1, SUPT6H, SVBP, SVIP, SYNE2, SYTL1, TACC1, TACC2, TACSTD2, TAF1D, TAF7, TALDO1, TAOK1, TATDN1, TBC1D10A, TBC1D4, TBCA, TBCC, TCEAL9, TCOF1, TCP1, TECR, TENT5B, TERF2IP, TEX9, TFAP2A, TFAP2C, TFCP2L1, TFRC, TGFBI, TGOLN2, THAP1, THAP11, THEM5, THOC1, THRA, THRAP3, THSD4, THUMPD3, TIFA, TIMM10, TIMM17B, TIMM8B, TIMM9, TINAGL1, TINCR, TJP1, TK1, TLE1, TLE5, TLN1, TM2D2, TM4SF1, TMA16, TMA7, TMBIM1, TMBIM6, TMED3, TMED4, TMED9, TMEM101, TMEM109, TMEM123, TMEM128, TMEM131, TMEM134, TMEM14A, TMEM14C, TMEM154, TMEM160, TMEM165, TMEM183A, TMEM203, TMEM223, TMEM237, TMEM258, TMEM41A, TMEM43, TMEM45A, TMEM79, TMEM91, TMEM98, TMEM9B, TMSB10, TMUB1, TNF, TNFAIP3, TNFRSF1A, TNFRSF21, TNKS2, TNS4, TOB1, TOMM20, TOMM7, TOP2A, TP53, TPM2, TPM4, TPT1, TPX2, TRABD, TRADD, TRAF7, TRAP1, TRAPPC12, TRAPPC4, TRAPPC6A, TRIB1, TRIB2, TRIM16, TRIM22, TRIM44, TRIM47, TRIP11, TRIP6, TRIR, TRPS1, TSC22D3, TSEN34, TSFM, TSPO, TSPYL2, TSR3, TTC17, TTC19, TTC3, TTC32, TTC38, TTLL12, TUBA1A, TUBA4A, TUBB2A, TUBB4B, TUT4, TUT7, TWF2, TXLNA, TXNDC12, TXNDC17, TXNIP, TYMP, UACA, UBAC1, UBAC2, UBB, UBC, UBE2D2, UBE2G1, UBE2G2, UBE2H, UBE2L6, UBN1, UBR5, UBTF, UBXN1, UBXN6, ULK3, UNC45A, UNC50, UNG, UPF3A, UQCC5, UQCR11, UQCRB, UQCRC2, UQCRFS1, UQCRQ, USO1, USP5, USP8, UTRN, VAMP5, VAPB, VASP, VAT1, VAV3, VCP, VDAC2, VEGFA, VIRMA, VMA22, VNN1, VPS13D, VPS28, VPS35, VPS4A, VPS51, VPS72, WASF2, WDFY2, WDR1, WDR33, WDR59, WDR74, WEE1, WHAMM, WIPF2, WIPI1, WIPI2, WNK1, WWP1, XAF1, YBEY, YBX1, YBX3, YIF1A, YIPF2, YIPF3, YIPF6, YME1L1, YTHDF2, YWHAB, YWHAZ, YY1, ZBED2, ZBED5, ZBTB11, ZBTB38, ZBTB7A, ZBTB7B, ZC3H13, ZC3H8, ZCCHC17, ZDHHC12, ZDHHC3, ZFP36, ZFP36L1, ZFP36L2, ZFTRAF1, ZFYVE21, ZHX1, ZKSCAN1, ZMYM4, ZNF106, ZNF296, ZNF32, ZNF44, ZNF503, ZNF524, ZNF57, ZNF574, ZNF622, ZNF703, ZNF750, ZNF770, ZNF800

Column: NIHMS1516330-supplement-8.xlsx-SvP_-_granular-Unnamed_0
Caption: anatomic sites, utilizing differential gene expression analysis (Figure 5; Experimental Procedures; Tables S5 and **S6**)
Genes (474): A2ML1, AAK1, ABRACL, ACADVL, ACSBG1, ACTN1, ACTR1B, ADGRG1, ADGRL3, ADIRF, AHI1, AKR1A1, AKR1B10, ALDH3A2, ALOX15B, ANAPC16, ANKH, ANXA2, ANXA4, ANXA8, APOC1, APOE, APOL6, APP, ARC, ARLN, ATP5F1A, ATP5F1B, ATP5MC3, ATP6V0B, ATP6V0E1, ATP6V1G1, ATRAID, ATXN1, BANF1, BARX2, BCAP29, BCL3, BEX4, BLOC1S2, BMP4, BTF3, BUD31, C12orf57, C1orf21, CA2, CALHM6, CALM2, CARD18, CARHSP1, CASP14, CASP8AP2, CCND1, CCNI, CD36, CD68, CD81, CDC20, CDC37L1, CDC42, CFAP251, CFAP68, CHCHD10, CHCHD2, CIAPIN1, CIDEA, CIRBP, CLDN1, CLEC7A, CLIC1, CLIP1, CLU, CMTM6, CMYA5, CNFN, COBLL1, COPS3, COX4I1, COX5A, COX7C, COX8A, COXFA4L3, CREG1, CRYAB, CST3, CST6, CSTA, CSTB, CTSB, CUX1, CXCL16, CYP27A1, CYSRT1, DAPK2, DCTN3, DDIT3, DDX17, DDX24, DEFB1, DEFB4A, DHRS1, DLD, DMKN, DOK4, DSC1, ECH1, EEF1A1, EEF1E1, EFHD2, EFNB2, EI24, EIF1, EIF3H, EIF3J, EIF3K, EIF3L, EMC7, EMP2, ENDOU, EPHA4, EPHX2, ESD, FABP5, FAM25A, FAM89A, FBXO32, FDPS, FDXR, FILIP1L, FIS1, FNIP1, FOXC1, FXYD6, GADD45GIP1, GAN, GAPVD1, GAS6, GATM, GGCT, GGH, GJB2, GJB3, GJB5, GJB6, GMDS, GMPS, GPR15LG, GPT2, GPX3, GPX4, GRHL3, GSDMC, GTF2I, H3-3A, HAGH, HERC6, HES2, HINT1, HLA-A, HLA-B, HLA-C, HLA-DQB1, HLA-DRA, HMG20B, HMGA1, HMGB1, HMGCS2, HMGN1, HNRNPA1, HNRNPA2B1, HNRNPD, HNRNPK, HSD17B2, HSP90AA1, HSPA1A, IFI27, IFI44, IFI6, IFITM3, IGBP1, IGFL2, IL13RA1, IL20RB, IL34, IL36G, ILKAP, IMP3, IMPA2, INTS6, IRF7, JUP, KCNK6, KLK8, KRT1, KRT10, KRT14, KRT15, KRT16, KRT2, KRT6C, KRT77, KRT9, KTN1, LAGE3, LAMP2, LAMTOR1, LAMTOR2, LAMTOR4, LAPTM4A, LGALS3BP, LIMCH1, LMAN2, LNPEP, LPCAT3, LY6D, LY6E, LYNX1, LYST, MACROD1, MAFB, MARCKS, MCFD2, MDH1, MED10, MGST1, MGST2, MIMS2, MIX23, MKKS, MPC2, MPST, MPZL2, MRFAP1, MRPL23, MRPL28, MRPL37, MRPL4, MRPL49, MRPS18B, MT-ATP6, MT-CO3, MT-ND1, MTCH1, MUCL1, MVD, MX1, MYCBP2, MYL12A, MYL12B, MYLK, NACA, NAGK, NAP1L1, NDRG1, NDRG2, NDUFA6, NDUFAF8, NDUFB11, NDUFB6, NDUFB9, NDUFC2, NDUFS2, NDUFS4, NEBL, NENF, NFIA, NFIB, NINJ1, NME3, NMI, NOP53, NUCKS1, NUFIP2, NUPR1, OAS1, OAS3, OAZ1, OST4, P2RX7, PACSIN3, PDCD4, PDK4, PEF1, PFDN5, PFKL, PFN1, PHB2, PHLDA1, PHPT1, PI3, PKP1, PKP3, PLAAT3, PLBD1, PLCG2, PLGRKT, PLIN2, POLR1D, POLR3H, PPA2, PPARGC1B, PPDPF, PPFIBP1, PPP1R14B, PPP1R14C, PRSS3, PSMF1, PSMG2, PTGES3, PTMA, PTN, PTPRF, PYCARD, PYGB, RAB11B, RAB31, RAB5IF, RAB7B, RACK1, RAD23B, RALGPS2, RASD1, RBMXL1, RBP1, REEP5, RETREG2, RHCG, RND3, RNF145, RPL10, RPL10A, RPL13A, RPL15, RPL17, RPL18, RPL21, RPL22, RPL23, RPL23A, RPL24, RPL26, RPL27, RPL27A, RPL3, RPL30, RPL31, RPL34, RPL36AL, RPL41, RPL5, RPL7, RPL7A, RPL8, RPL9, RPS10, RPS12, RPS13, RPS14, RPS15A, RPS17, RPS20, RPS25, RPS27A, RPS27L, RPS3, RPS3A, RPS4X, RPS5, RPS6, RPS7, RPS8, RPSA, RTCB, S100A2, S100A6, S100A7, S100A7A, S100A8, S100A9, SACK1A, SARAF, SCEL, SDC4, SEC11A, SEL1L, SERF2, SERPINB13, SERPINB3, SERPINB4, SF3A3, SF3B3, SH3BGRL, SKP1, SLC25A11, SLC25A6, SLC2A4RG, SLC38A2, SLC40A1, SLK, SLURP1, SMCO4, SMIM30, SOX15, SOX9, SPINK5, SPINT2, SPRR2A, SPRR2D, SPRR2E, SPTLC2, SPTSSB, SQOR, SRD5A1, SRP14, STX17, SUMO1, SUMO2, SUPT5H, SYNJ2BP, SYTL1, TACSTD2, TAX1BP1, TCEAL9, TCN1, TENT5B, TFRC, TGM1, THRAP3, TIMM10, TJP2, TLCD3A, TMEM14C, TMEM179B, TMEM45A, TMEM54, TMSB4X, TMX2, TMX4, TOMM7, TPM1, TPPP3, TPR, TPT1, TRAP1, TRIM7, TRIR, TSN, TSPAN13, TSTD1, TUBA1C, TUBB2A, TXNIP, TYMP, UBB, UBC, UBR4, UBXN4, UGP2, UQCRB, UQCRH, VDAC2, VMA22, VSNL1, WARS1, XAF1, YBX1, YBX3, YWHAE, ZBED1, ZBTB44, ZC3H15, ZKSCAN1, ZMAT2, ZNF385A

Column: NIHMS1516330-supplement-8.xlsx-SvP_-_immune-Unnamed_0
Caption: anatomic sites, utilizing differential gene expression analysis (Figure 5; Experimental Procedures; Tables S5 and **S6**)
Genes (1530): A1BG, AAMDC, ABCA12, ABCF1, ABHD14B, ABHD17A, ABI3BP, ACER3, ACOT9, ACP1, ACP5, ACTA2, ACTB, ACTG1, ACTN1, ACTR1B, ADIRF, ADRM1, AHCYL1, AHNAK, AHR, AIF1, AIMP1, AIRIM, AKAP13, AKAP9, AKR1B10, ALCAM, ALDH2, ALDH3A1, ALDOC, ALOX5AP, AMD1, ANAPC11, ANAPC15, ANKRD12, ANKRD22, ANKRD28, ANXA1, ANXA11, ANXA2, ANXA5, ANXA8, AP2B1, AP2S1, AP3S1, APOE, APP, AREG, ARF4, ARHGAP10, ARHGAP18, ARHGAP30, ARHGEF12, ARHGEF28, ARHGEF37, ARID4A, ARL2, ARL4D, ARL6IP1, ARL8B, ARMC10, ARMCX1, ARPC1B, ARPC2, ARPC3, ARPC4, ARPC5, ASAP1, ASCC3, ASS1, ATF4, ATF5, ATG12, ATOX1, ATP1B1, ATP2B1, ATP5F1B, ATP5F1E, ATP5MC2, ATP5MC3, ATP5ME, ATP5MF, ATP5MJ, ATP5MK, ATP5PB, ATP5PD, ATP5PF, ATP6V0E1, ATP6V1B2, ATP6V1F, ATP6V1G1, ATRX, AURKAIP1, B2M, BACH1, BAG3, BAP1, BASP1, BAZ1B, BCAM, BCAS2, BCL11A, BCL2A1, BCL3, BDP1, BEX3, BID, BIRC2, BLOC1S1, BLVRA, BOD1, BOD1L1, BORCS6, BPTF, BRD2, BRI3, BRK1, BRWD1, BST2, BTF3, BTG1, BTG2, BUD31, BZW1, C11orf24, C12orf57, C12orf75, C14orf119, C19orf33, C19orf53, C1QA, C1QB, C1QC, C1R, C1S, C1orf162, C1orf21, C5orf15, C6orf62, CA9, CALHM6, CALM1, CALM2, CALML5, CALR, CAMK1D, CAMK2G, CAPN2, CAPNS1, CAPNS2, CAPZA1, CAPZA2, CARD16, CARD18, CASP1, CASP3, CASP4, CASP7, CAST, CAVIN1, CAVIN3, CBX3, CBX4, CCDC107, CCDC137, CCDC167, CCDC51, CCDC80, CCDC85B, CCDC91, CCL17, CCL2, CCL27, CCND2, CCNH, CCNI, CCNL1, CCPG1, CD14, CD1A, CD1B, CD1C, CD2, CD207, CD36, CD37, CD3D, CD40, CD44, CD52, CD55, CD58, CD59, CD63, CD68, CD69, CD74, CD81, CD83, CD9, CD99, CDC37, CDC42, CDC42EP1, CDC42EP3, CDCA3, CDCA7, CDCA8, CDH1, CDH13, CDK1, CDK19, CDK6, CDKN1A, CDKN2D, CDKN3, CEBPA, CELF2, CENPM, CENPW, CEP15, CEP68, CERS3, CERS6, CFAP20, CFAP68, CFAP97, CFD, CFL1, CFLAR, CGAS, CHCHD5, CHCHD7, CHD1, CHD2, CHI3L1, CHMP2A, CHMP4B, CHURC1, CIAO2A, CIB1, CIMAP1B, CITED2, CKAP4, CKB, CKS2, CLDND1, CLEC10A, CLEC11A, CLEC2B, CLEC7A, CLIC1, CLIC4, CLIP4, CLK1, CLSTN1, CLTB, CLTC, CLU, CNDP2, CNN2, CNOT6L, CNPY3, CNTRL, COL27A1, COMMD1, COMMD6, COMMD9, COPE, COPRS, COQ7, CORO1A, COTL1, COX20, COX5B, COX6A1, COX6B1, COX6C, COX7A2, COX7B, COX8A, COXFA4, COXFA4L2, COXFA4L3, CPEB4, CPVL, CRABP2, CREB1, CRIP2, CRY1, CSDE1, CSF1R, CSF2RA, CSNK1A1, CSNK1G3, CSRNP1, CST3, CST6, CST7, CSTA, CSTB, CTNNB1, CTNNBIP1, CTSA, CTSB, CTSC, CTSL, CTSZ, CUL1, CUTA, CWC15, CXCL1, CXCL10, CXCL16, CXCL2, CXCL3, CXCL9, CYB5R1, CYBA, CYBB, CYLD, CYRIB, CYSLTR1, CYTH3, DAB2, DAG1, DAPK2, DAPP1, DCTN2, DDIT4, DDX17, DDX24, DDX39B, DDX3X, DEF8, DEFB1, DEGS1, DEGS2, DENND2B, DHRS7, DHX36, DLGAP5, DLST, DMKN, DNAJA1, DNAJA4, DNAJB1, DNAJB2, DNAJC10, DNAJC15, DNAJC21, DNMT1, DNTTIP2, DONSON, DPH5, DPM1, DPM2, DPP7, DPYSL2, DSC2, DSE, DSG3, DSP, DTYMK, DUSP1, DUSP2, DUSP5, DUT, DYNC1I2, DYNC1LI2, DYNLRB1, DYNLT1, DYNLT2B, E2F4, ECM1, EEF1A1, EEF1B2, EEF2, EEIG1, EFHD2, EGLN1, EGR3, EHF, EHMT1, EIF2A, EIF2AK4, EIF2S2, EIF3D, EIF3E, EIF3F, EIF3H, EIF3J, EIF3L, EIF4A1, EIF4A2, EIF4A3, EIF4B, EIF4E2, EIF4EBP1, EIF4G2, EIF5, EIF5B, ELF1, ELOA, ELOB, ELOVL1, EMC10, EMG1, EMP3, ENO1, ENTPD1, ENY2, EPB41L2, EPC1, EPCAM, EPS15, EPS8L2, EPSTI1, ERAP1, ERH, ERICH1, ERP29, ETFB, ETS1, ETS2, EVA1C, EVPL, EXT1, EZR, FABP5, FAM110A, FAM13A, FAM25A, FAM89A, FARSB, FASTK, FAT2, FAU, FBL, FBXO32, FCER1G, FCGBP, FCGR2A, FCGR2B, FCGRT, FEM1A, FERMT1, FGFBP1, FGL2, FHL2, FILIP1L, FKBP11, FKBP1A, FKBP2, FKBP5, FKBP8, FKBPL, FLNA, FNBP1L, FNBP4, FNIP2, FOS, FOSB, FPR3, FRG1, FRMD4B, FSAF1, FSCN1, FTH1, FTL, FUOM, FUS, FXYD3, FYN, FYRD1, G3BP2, GABARAPL2, GADD45B, GADD45G, GADD45GIP1, GAPDH, GAR1, GAS2L1, GAS2L3, GAS6, GATA3, GATM, GBP1, GBP2, GCA, GCC2, GCHFR, GFOD1, GGNBP2, GHITM, GJB2, GLUD1, GM2A, GNA15, GNAQ, GNAS, GNB1, GNB2, GNG5, GNL2, GOLGB1, GORASP2, GOT2, GPATCH4, GPR137B, GPR157, GPR15LG, GPX1, GPX2, GPX4, GRB7, GRINA, GRN, GSN, GSTM3, GSTO1, GSTP1, GTF2A2, GTF3C6, GZMB, H2AC6, H2AX, H2AZ1, H2BC11, H2BC15, H2BC21, H2BC5, H3-3B, H4C3, HACD2, HAT1, HAUS1, HCST, HDAC5, HDGF, HDHD5, HERC6, HERPUD1, HES1, HES2, HIF1A, HIGD1A, HIKESHI, HILPDA, HIP1, HLA-A, HLA-C, HLA-DMA, HLA-DMB, HLA-DPA1, HLA-DPB1, HLA-DQA1, HLA-DQA2, HLA-DQB1, HLA-DQB2, HLA-DRA, HLA-DRB5, HLA-F, HM13, HMG20B, HMGA1, HMGN3, HMOX1, HMOX2, HNRNPA0, HNRNPA1, HNRNPAB, HNRNPK, HNRNPU, HNRNPUL1, HOOK3, HOXA9, HPGDS, HRH2, HSBP1, HSD17B10, HSD17B8, HSP90AA1, HSP90AB1, HSP90B1, HSPA1A, HSPA2, HSPA9, HSPE1, HSPH1, ICAM3, ID2, ID3, IDH3G, IDS, IER2, IER5, IFI16, IFI27, IFI27L2, IFI35, IFI44, IFI44L, IFI6, IFITM2, IFITM3, IFNGR1, IFNGR2, IFRD1, IFT57, IGBP1, IGFBP3, IGFBP7, IGSF3, IGSF6, IL17RE, IL18, IL1B, IL1R2, IL1RN, IL2RG, IL32, IL36G, IL4I1, IL7R, ILK, ING1, ING2, INHBA, INO80, INPP4B, INTS6, IQGAP1, IRF2BP2, IRF2BPL, IRF4, ISG15, ISOC2, ITGB4, ITM2A, ITM2B, ITM2C, ITSN2, JMJD1C, JMY, JOSD2, JUN, JUNB, JUP, KARS1, KCNK6, KDM3A, KDM5B, KDM6B, KDSR, KIF21A, KIF3A, KLF10, KLF6, KLHDC3, KLK1, KLK10, KLK7, KLRB1, KMT2E, KPNB1, KRT1, KRT10, KRT14, KRT15, KRT16, KRT17, KRT18, KRT6A, KRT6B, KRT6C, KRT79, KRT80, KRTDAP, KTN1, KYNU, LAD1, LAMA3, LAMP1, LAMP3, LAMTOR2, LAMTOR5, LAP3, LASP1, LBH, LCP1, LDHA, LDLR, LGALS1, LGALS2, LGALS3, LGALS3BP, LGALS7B, LGMN, LHX2, LIMA1, LIMD2, LITAF, LMCD1, LMNA, LMNB1, LMO4, LNPEP, LPAR6, LRBA, LRP10, LRR1, LRRFIP2, LSM3, LSM5, LSP1, LTAP1, LTB, LTF, LY6D, LY6E, LYPLAL1, LYRM4, LYZ, MAB21L4, MACROH2A1, MAD1L1, MAD2L2, MAFF, MAGOH, MAL2, MAP2K1, MAP3K13, MAP4K4, MAP7D1, MAP7D3, MAPK1IP1L, MAPK6, MARCKSL1, MBD2, MBNL1, MBNL2, MBP, MCC, MCL1, MED31, MED4, MED8, MEF2A, MEF2C, MEIS2, METAP2, METTL8, METTL9, MFF, MFGE8, MIB2, MICOS10, MICOS13, MID1IP1, MIS18BP1, MKI67, MKNK1, MLEC, MLF1, MMP12, MMP9, MNDA, MOAP1, MOB1A, MOB3B, MOB4, MOK, MORC3, MORF4L1, MPHOSPH6, MPZL2, MRPL13, MRPL14, MRPL17, MRPL18, MRPL20, MRPL24, MRPL27, MRPL35, MRPL37, MRPL40, MRPL41, MRPL47, MRPL52, MRPL57, MRPS11, MRPS16, MRPS21, MRPS26, MS4A6A, MSH6, MSN, MSRB1, MT-ATP6, MT-CO2, MT-CO3, MT-CYB, MT-ND2, MT-ND3, MT-ND4L, MT-ND5, MT1E, MT1G, MT1X, MT2A, MTA3, MTCH1, MTCH2, MTDH, MTF2, MTHFD1, MTHFD2, MTLN, MTX1, MX1, MXD1, MYADM, MYL6, MYL6B, MYLIP, MYO1C, MYO1D, MYO6, MYO9A, NAA38, NAB2, NACA, NAF1, NAP1L1, NAP1L4, NBAS, NBEAL1, NBL1, NBPF19, NCOR2, NDFIP1, NDFIP2, NDRG2, NDUFA1, NDUFA11, NDUFA12, NDUFA13, NDUFA2, NDUFA3, NDUFA6, NDUFA9, NDUFB1, NDUFB2, NDUFB3, NDUFB4, NDUFB7, NDUFB9, NDUFC1, NDUFC2, NDUFS5, NDUFS6, NDUFS7, NDUFS8, NDUFV2, NDUFV3, NECTIN1, NEDD8, NEIL2, NELFCD, NEU1, NFATC2IP, NFKB1, NFKB2, NFKBIA, NFKBID, NFKBIE, NFKBIZ, NHP2, NIBAN2, NICOL1, NIT2, NLRP1, NME1, NME3, NME4, NMI, NMT1, NOP16, NOP53, NOPCHAP1, NPC2, NPR3, NQO2, NR3C1, NR4A1, NR4A2, NRG1, NRP2, NSMCE1, NSUN6, NTRK2, NUB1, NUBP1, NUCB2, NUDT21, NUP107, NUP37, NUPR1, NUTF2, OAS3, OAZ1, ODC1, ODF2L, OLFM2, ORMDL2, ORMDL3, OSTC, OSTF1, OTUD1, P2RY1, P3H2, P4HA1, PA2G4, PABPC1, PABPC4, PABPN1, PAK2, PARK7, PARP14, PARP9, PCGF5, PCLAF, PCM1, PCNT, PCSK7, PCYT1A, PDCD4, PDCD5, PDGFA, PDIA3, PDLIM2, PDLIM7, PDPK1, PEA15, PEBP1, PERP, PET100, PFDN1, PFDN6, PFN1, PHACTR1, PHB2, PHF14, PHF20, PHLDA1, PHLDA2, PHPT1, PHYHIP, PI3, PIAS2, PIK3IP1, PIM2, PKIB, PKM, PLA2G12A, PLAAT4, PLAC9, PLAT, PLAUR, PLEK, PLEK2, PLEKHJ1, PLGRKT, PLK3, PLSCR1, PLTP, PLXNC1, PMP22, PNN, PNRC1, POGLUT1, POLR1D, POLR2K, POLR2L, POLR3GL, POMP, POP4, POU2F2, POU3F1, PPA1, PPIA, PPIB, PPID, PPIL3, PPIL4, PPM1G, PPP1R10, PPP1R14B, PPP1R15A, PPP1R15B, PPP1R18, PRDX1, PRDX5, PRDX6, PRELID1, PRKCB, PRKCSH, PRMT2, PRPF38B, PRPS2, PRR7, PRRC2B, PRRG2, PRRG4, PRXL2A, PRXL2C, PSAP, PSMA1, PSMA2, PSMA3, PSMA4, PSMA5, PSMA7, PSMB1, PSMB2, PSMB3, PSMB5, PSMB6, PSMB8, PSMB9, PSMC1, PSMC3, PSMD11, PSMD13, PSMD14, PSMD6, PSMD7, PSMD8, PSME1, PSME2, PSME3IP1, PSMG2, PTGS1, PTGS2, PTMA, PTMS, PTP4A2, PTPN1, PTPN2, PTPN6, PWP1, PXMP2, PYCARD, PYURF, QKI, QPCT, QPRT, RAB11FIP1, RAB13, RAB18, RAB31, RAB34, RAB3GAP1, RAB4A, RAB5IF, RAB9A, RABEP1, RAC1, RAC2, RACK1, RALA, RAMAC, RAN, RAP1B, RARRES2, RARS1, RASAL2, RASD1, RASSF1, RASSF7, RB1, RBBP8, RBL2, RBM3, RBM39, RBX1, RCAN1, RCAN3, RCC2, RCN1, REST, RFX2, RGS1, RGS14, RGS16, RGS2, RHOBTB3, RHOG, RIC3, RILPL2, RIOK1, RNASE6, RNASEH2C, RNASET2, RND3, RNF130, RNF144B, RNF181, RNF5, RNF7, ROCK1, ROMO1, RORA, RPA3, RPL10, RPL10A, RPL11, RPL12, RPL13, RPL13A, RPL14, RPL15, RPL17, RPL18, RPL19, RPL21, RPL22, RPL22L1, RPL23, RPL23A, RPL24, RPL26, RPL26L1, RPL27, RPL27A, RPL29, RPL3, RPL30, RPL31, RPL32, RPL34, RPL35A, RPL36A, RPL37, RPL37A, RPL38, RPL4, RPL41, RPL5, RPL6, RPL7, RPL7A, RPL9, RPLP0, RPLP2, RPN1, RPS10, RPS11, RPS12, RPS13, RPS14, RPS15, RPS15A, RPS16, RPS17, RPS18, RPS2, RPS20, RPS21, RPS23, RPS24, RPS25, RPS26, RPS27A, RPS27L, RPS3, RPS3A, RPS4X, RPS5, RPS6, RPS7, RPS8, RPS9, RPSA, RRAGA, RRAGD, RRAS, RREB1, RRM2, RSBN1, RSRP1, RSU1, RUFY3, RUNX1, RXRA, S100A10, S100A11, S100A13, S100A2, S100A4, S100A6, S100A7, S100A7A, S100A8, S100A9, S100B, SACK1D, SACK1H, SAMD9L, SAMHD1, SAMSN1, SAR1A, SARAF, SAT1, SBDS, SCO2, SCOC, SCPEP1, SDC2, SDCBP2, SDF2L1, SDHAF3, SEC22C, SEC61B, SEC61G, SELENBP1, SELENOK, SELENOS, SEPTIN1, SERF2, SERINC2, SERP1, SERPINB1, SERPINB13, SERPINB3, SERPINB4, SERPINB6, SERPINB9, SERPINF1, SERTAD1, SERTAD2, SESN3, SF1, SF3B1, SFT2D1, SH3BGRL3, SH3PXD2A, SHTN1, SIGIRR, SIRAL2, SKA2, SLA, SLC18A2, SLC25A36, SLC25A4, SLC29A1, SLC2A1, SLC2A3, SLC2A4RG, SLC31A2, SLC35B2, SLC38A1, SLC39A6, SLC39A7, SLC4A7, SLC66A3, SLC6A8, SLC7A1, SLC7A8, SLIRP, SLTM, SMCO4, SMG6, SMIM26, SMIM3, SNAI2, SNAP29, SNRNP25, SNRNP27, SNRPB2, SNRPD1, SNRPE, SNRPF, SNRPG, SNRPN, SOCS2, SOCS3, SOD2, SOX4, SOX6, SPAG9, SPART, SPCS2, SPCS3, SPECC1, SPI1, SPINT2, SPRR1B, SPRR2A, SPRR2D, SPRR2E, SPSB3, SPTY2D1, SQOR, SQSTM1, SRGN, SRM, SRP14, SRP68, SRP9, SRSF2, SRSF7, SRSF8, SSNA1, SSU72, ST3GAL6, STAT1, STEAP4, STK17A, STK38L, STK4, STMN3, STOM, STUB1, STX4, STX5, SUB1, SUCNR1, SULF2, SUMF2, SUMO1, SUN2, SUSD3, SWAP70, SYF2, SYNE2, SYNGR2, SYTL1, TACC1, TACSTD2, TAF1D, TAF7, TAGLN, TAP2, TARDBP, TBC1D10A, TBC1D4, TCAF1, TCEAL1, TCEAL9, TCF25, TCN1, TCOF1, TCTN3, TENT5A, TEX264, TGFBI, THBD, THG1L, THOC6, THOC7, THRA, THSD4, TIMM8B, TIMP1, TIPARP, TJP1, TK1, TLE5, TLK1, TLN1, TMA16, TMBIM1, TMBIM4, TMCO1, TMED10, TMED9, TMEM109, TMEM126A, TMEM141, TMEM14B, TMEM14C, TMEM167A, TMEM176B, TMEM230, TMEM243, TMEM258, TMEM263, TMEM50B, TMEM60, TMEM70, TMEM87A, TMEM97, TMEM9B, TMSB10, TMSB4X, TMX4, TNF, TNFAIP2, TNFAIP3, TNFAIP8, TNFSF10, TNIP1, TNIP3, TOB2, TOMM20, TOMM7, TOP2A, TPD52L1, TPM3, TPM4, TPMT, TPP1, TPRKB, TPT1, TRA2B, TRAF4, TRAPPC1, TRAPPC6A, TRIB2, TRIM69, TRIR, TRPM4, TSC22D1, TSC22D3, TSEN34, TSPAN13, TSPAN3, TSPO, TSPYL1, TSPYL2, TSTD1, TTC1, TTC3, TTC39C, TUBA1B, TUBA1C, TUBA4A, TUBB, TUBB2A, TUBG1, TXLNA, TXN, TXN2, TXNDC17, TXNIP, TYMP, TYROBP, UBA1, UBA52, UBA6, UBAP1, UBC, UBE2C, UBE2E3, UBE2F, UBE2I, UBE2L3, UBE2L6, UBE2Q2, UBE2T, UBL5, UBXN1, UPP1, UQCC2, UQCC3, UQCC5, UQCR10, UQCR11, UQCRB, UQCRC1, UQCRFS1, UQCRQ, UTP11, VAMP2, VAMP5, VAMP8, VASP, VAV3, VBP1, VDAC1, VIM, VNN1, VPS26B, VPS29, VPS37B, VSIR, VSNL1, WARS1, WDR59, WDR83OS, WNK1, WNT10A, WRN, WWOX, XAF1, XBP1, XPC, XRCC5, XRCC6, YIF1B, YME1L1, YTHDC2, YWHAE, YWHAG, YWHAH, YWHAZ, YY1, ZC3H12A, ZCCHC9, ZDHHC12, ZEB2, ZFHX3, ZFP36, ZFP36L1, ZFP36L2, ZMYM4, ZNF24, ZNF32, ZNF331, ZNF593, ZNF652, ZNF706, ZNF90, ZNG1A, ZNRD2, ZWINT, ZYX
